Paper: PMC2978706
Gene lists read by software from the paper's tables and supplementary files (Rummagene). Names were converted to human gene symbols, whatever the organism studied; row order is not kept.

Column: pone.0013954.s006.xls-Table_S2_-_Pos_Regulated-Unnamed_1
Caption: Information Gene Expression Omnibus (http://www.ncbi.nlm.nih.gov/geo/, accession number GSE19299), and is represented in Tables S1, **S2**  Cell Adhesion Related Genes Positively Regulated by Rb. Gene Ontology database prioritization for cell adhesion genes yielded 1719 individual probe-sets corresponding to genes designated to be involved directly or indirectly in cell adhesion. This table shows those that were positively regulated by pRb. For these 1719 individual probesets, tests for magnitudes in changes in gene expression between pRb-expressing and pRb-deficient osteoblasts as well as for statistical significance of these changes were conducted using SAM software running the Wilcoxon algorithm. Out of 1719 cell-adhesion related probe-sets, 1054 (61%) were significantly altered by pRb with a false discovery rate (FDR) of <0.0320 (FDR <0.05 is considered statistically significant). Of these 1054 genes, 462 (27%) were altered at least two-fold by pRb (FDR = 0.0219). As an example, OB-cadherin (encoded by the cdh11 gene) is among these genes and is down-regulated 4.45-fold in pRb-deficient cells. One-hundred and thirty-seven genes (8%) and 63 genes (4%) were altered by at least 5- and 10-fold, with FDRs of 0.0041 and 0.0001, respectively, by pRb expression. Together, these results show that pRb dramatically affects the transcription of a wide array of cell adhesion genes.(0.48 MB XLS)  Click here for additional data file
Genes (366): AATF, ABI1, ABI2, ABL1, ABL2, ACHE, ACTN2, ACTN3, ACVRL1, ADAM23, ADRM1, AEBP1, AGT, AMIGO1, AMIGO2, AMOT, AMOTL2, ANGPTL3, AOC3, APBB1IP, APP, ARC, ARHGAP24, ARPC2, ARVCF, ASH1L, ASPNAT, ASTN1, B4GALNT2, B4GALT1, BCAM, BCAN, BCL6, BTBD9, CACNG2, CADM2, CADM3, CALCA, CAMK2A, CBLL1, CBLN4, CCN5, CD22, CD226, CD33, CD34, CD4, CD47, CD9, CDH1, CDH10, CDH11, CDH2, CDH20, CDH23, CDH26, CDH3, CDH4, CDH7, CDH9, CDHR1, CDHR5, CDK5, CDON, CELSR1, CELSR2, CHL1, CHRNA3, CHRNA7, CHRNB2, CHRNB4, CHRND, CHRNG, CLDN1, CLDN10, CLDN11, CLDN16, CLDN18, CLDN19, CLDN22, CLDN9, CLEC4E, CLEC7A, CLSTN2, CNTN1, CNTN2, CNTN3, CNTNAP2, COL11A1, COL11A2, COL12A1, COL15A1, COL16A1, COL17A1, COL19A1, COL1A1, COL1A2, COL20A1, COL24A1, COL27A1, COL2A1, COL3A1, COL4A3, COL4A5, COL5A1, COL5A2, COL5A3, COL6A1, COL6A2, COL6A3, COL8A1, COL8A2, COL9A2, COL9A3, COLQ, COMP, CPLX3, CPXM2, CRB3, CSF1, CTNNA2, CTNNAL1, CTNND1, CX3CL1, DAB1, DAG1, DDR1, DGCR2, DIXDC1, DLC1, DLG1, DLG4, DLGAP3, DNM2, DOC2A, DSC2, DSCAM, DSCAML1, DSG2, EDIL3, EFS, EMILIN1, ENAH, ERC2, EVL, EVPL, F8, FAT2, FAT4, FLOT2, FN1, FOS, FREM1, GABBR1, GABRA1, GABRA6, GABRB1, GABRB2, GABRB3, GABRD, GABRG1, GABRG3, GABRQ, GJA10, GJA4, GJA5, GJB4, GJB5, GJC1, GJC2, GLRA3, GLRB, GOPC, GP1BB, GP5, GPNMB, GRIA3, GRID1, GRID2, GRIK4, GRIN1, GRIN2B, GRIP1, HAPLN1, HAPLN3, HAPLN4, HES1, HSPG2, HTR3A, IBSP, ICAM5, ITGA1, ITGA4, ITGA8, ITGA9, ITGAE, ITGAL, ITGAV, ITGB3, ITGB5, ITSN1, JAG2, JAM3, KIFAP3, LAMA4, LAMB2, LASP1, LAYN, LGALS1, LIM2, LIMS1, LMO7, LPP, LPXN, LSAMP, LY9, LYPD3, LYVE1, MAG, MAGI2, MED12, MIP, MUC4, MYBPC3, MYBPH, MYH9, NAT8, NCAM1, NCAM2, NECTIN2, NECTIN3, NECTIN4, NEDD9, NEGR1, NELL1, NELL2, NEXN, NF1, NF2, NID1, NID2, NLGN1, NLGN2, NOX4, NPHP1, NPNT, NRP2, NRXN1, OCLN, OLR1, OMD, OMG, OPCML, PANX3, PARD3, PARD6G, PARVG, PCDH10, PCDH12, PCDH15, PCDH17, PCDH18, PCDH20, PCDH7, PCDH9, PCDHA10, PCDHA11, PCDHB1, PCDHB10, PCDHB11, PCDHB12, PCDHB13, PCDHB14, PCDHB15, PCDHB16, PCDHB2, PCDHB3, PCDHB4, PCDHB5, PCDHB6, PCDHB9, PDZD2, PGAP6, PHACTR1, PIK3R1, PJA2, PKD1, PKHD1, PNN, POSTN, PRIMA1, PRKCZ, PRKN, PRLR, PSEN1, PSME3, PTEN, PTK2, PTK7, PTPRM, RABAC1, RAPGEF1, RIMBP2, RIMS1, RIMS3, RND3, ROBO1, RPH3A, RPS6KB1, RS1, SCARF2, SELL, SGCA, SGCE, SH3KBP1, SHROOM3, SIGLEC1, SIGLEC5, SIGMAR1, SIRPA, SNAP23, SNAP29, SNED1, SPACA4, SPINK5, SPON2, STAT5A, STAT5B, SV2B, SVOP, SYN1, SYN2, SYNGR1, SYNPO, SYP, SYT1, SYT10, SYT11, SYT2, SYT4, SYT7, TAOK2, TGFB1I1, THBS3, TJAP1, TJP1, TJP3, TLN1, TNC, TNN, TNS3, TRO, TRPM7, UNC13B, UNC13C, UTRN, VAMP2, VASP, VCAM1, VCAN, VEZT, VPS25, VWF, WNK4, XIRP1, ZYX

Column: pone.0013954.s007.xls-Table_S3-_Neg_Regulated-Unnamed_1
Caption: Gene Expression Omnibus (http://www.ncbi.nlm.nih.gov/geo/, accession number GSE19299), and is represented in Tables S1, S2, **S3**  Cell Adhesion Related Genes Negatively Regulated by Rb. Description for this table is the same as for Table S2, except that this table highlights genes repressed by pRb.(0.33 MB XLS)  Click here for additional data file
Genes (221): ABL2, ACAN, ACTN1, ADAM10, ADAM12, ADAM8, ADGRV1, AGGF1, AJUBA, ALCAM, AMIGO1, AMOTL1, AMPH, ANXA9, ARHGAP6, ASPNAT, ATP2C1, BCAR1, BSN, CADM1, CADM4, CCN1, CCN2, CCR10, CD93, CDH10, CDH13, CDH17, CFDP1, CGN, CHL1, CHRM4, CHRNB1, CHRNE, CLDN1, CLDN12, CLDN23, CLDN3, CLDN5, CLDN6, CLEC4E, CLSTN1, CNTN2, CNTN3, CNTN4, CNTNAP4, COL18A1, COL4A1, COL4A2, COL5A3, COL7A1, COL9A1, COLEC10, CPXM1, CTNNA1, CTNNB1, CUZD1, CXADR, CYFIP2, CYTH2, CYTH3, DCHS1, DLG2, DLG5, DLGAP1, DMXL2, DNM2, DPT, DSCAM, DST, DTNA, EDA, EDIL3, EMILIN2, ENG, EPDR1, ERC2, F11R, FAF1, FBLIM1, FBLN5, FERMT2, FLNB, GABRB2, GABRB3, GAK, GAP43, GJA1, GPHN, GRIA4, GRID2, GRIK5, GRIN2B, GRIN2D, GTPBP4, HOMER1, HOMER2, HOMER3, HSPG2, ICAM1, ICAM4, IGSF5, ITGA3, ITGA5, ITGA6, ITGA7, ITGAX, ITGB1, ITGB1BP1, ITGB2, ITGB7, ITGBL1, ITSN1, JAM2, JMY, JUP, KLHL17, L1CAM, LAMA5, LAMC2, LAMC3, LIMA1, LIMK1, LIMS2, LIN7A, LIN7C, LPP, MAGI1, MCAM, MFGE8, MICALL2, MIP, MPDZ, MSLN, MTDH, MYF5, MYH9, NCAM1, NECTIN1, NEO1, NFASC, NINJ1, NRCAM, NRXN1, PAK1, PALS1, PANX1, PANX2, PARD3, PARD3B, PARD6B, PARVA, PARVB, PATJ, PCDH19, PCDH7, PCDH8, PDPN, PDZD2, PERP, PICK1, PIK3CB, PIP5K1C, PKP1, PKP2, PKP3, PKP4, PODXL2, PRLR, PSEN1, PTEN, PTK2, PTPN11, PVR, PXN, RAB13, RAC1, RASA1, RELN, RET, RGMB, RHOA, RHOB, RIMS1, RIMS2, RND1, SCARB1, SDK1, SDK2, SELP, SHANK3, SHC1, SHROOM2, SHROOM3, SNAPIN, SORBS1, SPG7, SPP1, SSX2IP, SYMPK, SYNGR1, SYT12, SYT2, TGFBI, TGM2, TJP2, TLN2, TMEM178A, TMEM37, TNFRSF12A, TNS1, TNS2, TNS4, TNXB, TRO, TSPAN5, TTYH1, VAMP3, VAV3, VCL, ZYX

Column: pone.0013954.s009.xls-Table_S5_-_GSA-Unnamed_2
Caption: Omnibus (http://www.ncbi.nlm.nih.gov/geo/, accession number GSE19299), and is represented in Tables S1, S2, S3, S4, **S5**  Gene Set Analysis (GSA, one module of SAM). GSA was performed using GO Project database. Results indicated that pRb knockout would significantly affect adhesion related processes.(0.01 MB XLS)  Click here for additional data file
Genes (5): ACVRL1, ARHGDIG, CLDN7, DCSTAMP, GTPBP4

Column: pone.0013954.s009.xls-Table_S5_-_GSA-Unnamed_3
Genes (5): CADM3, ENOX2, GTPBP4, PPFIA1, SIRPG

Column: pone.0013954.s009.xls-Table_S5_-_GSA-Unnamed_5
Genes (5): ACVRL1, ADAM10, ATP6AP2, ITGA10, MPZL2

Column: pone.0013954.s009.xls-Table_S5_-_GSA-Unnamed_7
Genes (5): B4GALNT2, CLDN4, COL17A1, PTEN, TLR2

Column: pone.0013954.s009.xls-Table_S5_-_GSA-Unnamed_9
Genes (5): BCAM, CDH13, CLDN3, PTEN, TMEM8B

Column: pone.0013954.s009.xls-Table_S5_-_GSA-Unnamed_10
Genes (5): LMO4, MIA3, MMP25, RASA1, SORBS1
